Paper: PMC13563204
Source: Rummagene, which extracts columns of genes from supplementary tables. Genes are given as human symbols even where the study used another organism, and not in the table's order.

Column: v1.xml-TABLE_1-Gene
Genes (6): AKT1, PIK3CA, GSK3B, MTOR, PTEN, GAPDH
